Paper: PMC9140580
Source: Rummagene, which extracts columns of genes from supplementary tables. Genes are given as human symbols even where the study used another organism, and not in the table's order.

Column: gels-08-00281.nxml--Formulation
Caption: acrylamide. The final design contained compositions of 14 trial formulations of PEG/acrylic acid hydrogels (**Table 3**)  Formulation design of PEG/Acrylic Acid hydrogels by Design ExpertF1F2F3F4F5F6F7F8F9F10F11F12F13F14
Genes (10): ATP5PF F10 F11 F12 F2 F3 F5 F7 F8 F9
